Paper: PMC8071030
Gene lists read by software from the paper's tables and supplementary files (Rummagene). Names were converted to human gene symbols, whatever the organism studied; row order is not kept.

Column: ijms-22-04055.nxml--Name
Caption: hypertrophic and osteogenic specific markers COLX, RUNX2, TSBS1, CHM1, VEGF, COLI, ALPL, IBSP, OSX (**Table 1**)  List of human primers used in this studyTBPCOL1A1Col10A1ALPLCHM1RUNX2IBSPTSBS1OSXVEGF A
Genes (6): IBSP, ALPL, TBP, CNMD, COL1A1, RUNX2
